Paper: PMC5620184
Gene lists read by software from the paper's tables and supplementary files (Rummagene). Names were converted to human gene symbols, whatever the organism studied; row order is not kept.

Column: oncotarget-08-67439-s003.docx-0-Gene
Caption: primers used to determine the expression of the genes of interest are listed in **Supplementary Table 4**
Genes (19): ANXA2 ATP1B3 BST1 DUSP6 EEF1A1 FH IMPA2 MAT2B MGST1 MNDA OAS2 OXSR1 PEBP1 PSMB9 SLC4A7 SRSF6 TPM3 UBE2L6 ZNF467

Column: oncotarget-08-67439.nxml--Gene_Symbol
Caption: analysis, statistical analysis of microarray (SAM) as well as multivariate analysis (PLS-DA; Supplementary Figure **1**)  Validation of MA expression data by qPCRFCGR1BANXA2PEBP1IMPA2MNDASLC4A7BST1MGST1ZNF467OAS2UBE2L6ATP1B3FHLILRA5 (primer 1)aLILRA5 (primer 2)aTPM3 (probe 1)bTPM3 (probe 2)bSRSF6MAT2BPSMB9TLR6
Genes (16): ANXA2 ATP1B3 BST1 FH IMPA2 MAT2B MGST1 MNDA OAS2 PEBP1 PSMB9 SLC4A7 SRSF6 TLR6 UBE2L6 ZNF467
